Paper: PMC9323843
Source: Rummagene, which extracts columns of genes from supplementary tables. Genes are given as human symbols even where the study used another organism, and not in the table's order.

Column: jcm-11-03974.nxml--Target_Gene
Caption: a SYBER Green mix (Roche, Switzerland). The primers used in qPCR are listed in **Table 2**  Polymerase chain reaction (PCR) primer sequencesPDK1PDK2PDK3PDK4BAXBCL2GAPDH
Genes (7): BAX, BCL2, GAPDH, PDK1, PDK2, PDK3, PDK4
